Paper: PMC10779156
Source: Rummagene, which extracts columns of genes from supplementary tables. Genes are given as human symbols even where the study used another organism, and not in the table's order.

Column: ijms-25-00031.nxml--DEE
Caption: reported in some cases. In addition, various epilepsy syndromes fall within the DEE category (**Table 1**)  Various epilepsy syndromes fall within the DEE categoryARXCDKL5SLC25A22STXBP1SPTAN1SCN1AKCNQ2ARHGEF9PCDH19PNKPSCN2APLCB1SCN8AKCNT1ST3GAL3TBC1D24GNAO1SZT2GABRA1PIGANECAP1SLC35A2DOCK7HCN1SLC13A5KCNB1GRIN2BWWOXAARSSIK1DNM1KCNA2EEF1A2SLC12A5ITPAALG13FRRS1LARV1SLC25A12GUF1SLC1A2CACNA1AGABRB3UBA5GABRB1GRIN2DFGF12AP3B2DENND5ACADMDH2SCN1BSYNJ1HNRNPUPIGPYWHAGKCNT2NTRK2GABBR2CNPY3ADAM22SCN3ACPLX1RHOBTB2CYFIP2PACS2CUX2TRAK1CACNA1EPHACTR1GLSNEUROD2RNF13GABRG2PARS2ACTL6BPIGQGABRA2GABRA5PIGBDMXL2GOT2UGP2UGDHSMC1ADALRD3CDK19MDH1GAD1FGF13PPP3CAGABRB2ATP6V1ACHD2PIGSNSFiCELF2ATP1A2ATP1A3FBXO28GRIN1SLC38A3KCNC2ATP6V0A1HID1UFSP2NAPBMAST3FZR1CACNA2D1DEPDC5KCNH5
Genes (108): PIGB GABRB1 SLC12A5 ATP6V1A CDKL5 DALRD3 KCNH5 HID1 KCNB1 TRAK1 GABRA2 FGF13 MDH2 CAD PCDH19 RNF13 SIK1 GRIN1 STXBP1 GUF1 ST3GAL3 NSF GLS FZR1 PHACTR1 SLC38A3 CACNA2D1 EEF1A2 PLCB1 GABRB3 ALG13 MAST3 SLC25A12 ATP1A2 UFSP2 ITPA GABRB2 SYNJ1 SCN8A CHD2 CYFIP2 KCNQ2 SCN2A CUX2 AP3B2 PIGS DOCK7 ARHGEF9 CNPY3 GABRG2 AARS1 SLC1A2 MDH1 DNM1 SMC1A HNRNPU RHOBTB2 CELF2 FRRS1L KCNA2 GABRA1 PIGP UBA5 ACTL6B WWOX GABRA5 UGP2 NAPB ADAM22 ATP1A3 KCNT2 SCN3A TBC1D24 YWHAG CPLX1 SPTAN1 NECAP1 PACS2 DENND5A GRIN2B GOT2 NTRK2 GNAO1 ARV1 ATP6V0A1 SLC25A22 CDK19 CACNA1E PIGQ CACNA1A UGDH HCN1 KCNC2 DEPDC5 GRIN2D FGF12 GAD1 SCN1A GABBR2 SZT2 DMXL2 KCNT1 FBXO28 SCN1B NEUROD2 PPP3CA SLC13A5 PARS2

Column: ijms-25-00031.nxml--Syndrome_or_Known_Name
Genes (66): DMXL2 SLC12A5 CPLX1 GABBR2 ADAM22 GRIN2D DALRD3 AP3B2 AARS1 FGF12 PIGS PHACTR1 SCN3A RHOBTB2 RNF13 SCN2A GABRA1 GUF1 KCNT1 CUX2 PACS2 CACNA1E NEUROD2 KCNT2 SCN1B CHD2 MDH1 YWHAG SZT2 GABRB3 PLCB1 DOCK7 CYFIP2 GABRB1 SLC1A2 SLC25A22 DNM1 MDH2 GABRA5 WWOX ST3GAL3 GNAO1 GABRG2 CACNA1A SCN8A CNPY3 SPTAN1 UBA5 HNRNPU NECAP1 GRIN2B FRRS1L DENND5A GABRA2 TRAK1 PARS2 SYNJ1 EEF1A2 TBC1D24 SMC1A NTRK2 KCNA2 PPP3CA HCN1 CDK19 SLC13A5
